Gene lists read by software from the paper's tables and supplementary files (Rummagene). Names were converted to human gene symbols, whatever the organism studied; row order is not kept.

Genes (9): IL22 S100A7 RB1CC1 IL6 IL17A CCN2 MMP7 CXCL5 MMP9
Column: pntd.0004752.s001.docx-0-Target
Caption: biomarkers of EMT (E-cadherin, vimentin, αSMA). Antibodies and retrieval methods used are listed in **S1 Table**  Antibodies and retrieval methods used in this study.(DOCX)  Click here for additional data file

Paper: PMC4889093
